Gene lists read by software from the paper's tables and supplementary files (Rummagene). Names were converted to human gene symbols, whatever the organism studied; row order is not kept.

Genes (1565): AARS1, ABCA1, ABCA5, ABCB10, ABCE1, ABCG2, ABHD14B, ABR, ACACA, ACKR3, ACOT11, ACOT7, ACSF2, ACSL1, ACSM3, ACTA1, ACTC1, ACTN3, ACTR3, ACYP1, ADAM23, ADAM33, ADAMTS1, ADAMTS12, ADAMTS4, ADAMTS6, ADAMTS7, ADAMTSL4, ADARB2, ADCY1, ADCY7, ADCY8, ADGRE5, ADI1, ADM, ADNP2, ADRA2A, ADRA2B, AEN, AFAP1, AFAP1L1, AGAP1, AGAP9, AGBL5, AGPAT1, AGPAT2, AGPAT3, AKAP8L, AKIRIN1, ALCAM, ALDH1A3, ALPL, ALS2, AMD1, AMOT, ANGPTL4, ANK1, ANKRD13D, ANKRD28, ANKRD7, ANKS6, ANLN, ANP32E, ANTXR1, ANXA2, AP1AR, AP1G2, AP2A1, AP4E1, APBA2, APBB2, APH1B, API5, APOBEC3B, APOBEC3C, APOBEC3G, APOE, ARAP1, ARAP3, ARF4, ARFGEF3, ARHGAP29, ARHGAP4, ARHGAP6, ARHGAP8, ARHGEF15, ARHGEF19, ARHGEF25, ARID3A, ARL13B, ARL6IP1, ARNT, ARNT2, ARPC4, ARRDC4, ARSA, ARSL, ASF1A, ASGR1, ASNS, ASNSD1, ASTN1, ATF3, ATF5, ATF7, ATG16L2, ATP10B, ATP10D, ATP12A, ATP13A2, ATP1A2, ATP1A3, ATP2A3, ATP5F1D, ATP6V0E2, ATP6V1B2, ATP6V1G1, ATP8A1, ATP8B3, ATP9A, ATRNL1, AUTS2, AVEN, AXIN2, AZIN1, B3GALNT1, BACE2, BAG1, BAG5, BAIAP2L1, BAMBI, BAZ1A, BBS2, BBS4, BBS9, BCAM, BCAR1, BCAR3, BCAS3, BCKDHA, BCL11B, BCL2L2, BCLAF1, BCOR, BCR, BCS1L, BDP1, BEND3, BEX2, BICD1, BIN1, BIRC2, BIRC6, BLTP2, BMF, BMP1, BMP2K, BMP4, BNC2, BNIP2, BOK, BPNT2, BRIP1, BRIX1, BRPF3, BRSK2, BTG2, BTN3A1, BTN3A2, BZW1, C10orf105, C17orf75, C1QTNF4, C1RL, C21orf58, C3, C3orf38, C5, C5orf15, C6orf141, C7, C8orf33, CA11, CA12, CACNA1I, CACNA2D1, CACNG7, CACNG8, CADPS, CADPS2, CALCRL, CAMKK1, CAMSAP1, CASK, CASP3, CASZ1, CAV1, CAVIN1, CBFA2T2, CBFB, CBLC, CBS, CC2D2A, CCDC136, CCDC137, CCDC47, CCDC88B, CCDC88C, CCDC91, CCN1, CCNA2, CCND1, CCND2, CCNG1, CCNJ, CCNT1, CCT2, CCT6A, CD109, CD24, CD37, CD4, CD74, CD79B, CD81, CD99L2, CDC25A, CDC25B, CDC42EP5, CDH20, CDH3, CDH6, CDK12, CDK18, CDK2AP1, CDK4, CDKN1A, CDT1, CEBPA, CELSR2, CEMIP2, CENPF, CENPN, CEP112, CEP135, CFAP92, CHAF1B, CHD1, CHGA, CHM, CHODL, CHORDC1, CHPF, CHRFAM7A, CHRNB4, CHUK, CIRBP, CKAP2, CKB, CLDN1, CLDN19, CLIC4, CLINT1, CLIP1, CLMN, CLN5, CLSPN, CLSTN3, CLU, CMIP, CMTM4, CNKSR2, CNP, CNTN1, CNTNAP1, CNTNAP3B, COASY, COG1, COL18A1, COL25A1, COL4A1, COL4A2, COL5A1, COL7A1, COL8A2, COL9A3, COMT, COPS3, COX6B2, CPEB4, CPNE1, CPOX, CPSF6, CPXM2, CREBRF, CRISPLD2, CRY1, CRYZ, CSNK1G1, CSPG4, CSRNP1, CSRNP3, CSTPP1, CTHRC1, CTNNB1, CTNND2, CTPS1, CTPS2, CTSK, CTXN1, CWF19L1, CX3CL1, CYBA, CYFIP2, CYP26A1, CYP27A1, CYRIA, CYTL1, DAAM1, DACH1, DACT1, DACT2, DAG1, DAPK1, DBF4, DBNDD1, DBX2, DCAF12, DCAKD, DCTD, DDB2, DDI2, DDX1, DDX18, DDX19A, DDX20, DDX21, DDX25, DDX42, DEF6, DEGS1, DELE1, DENND2D, DENND5B, DENR, DGKK, DHCR7, DHRS2, DHRS3, DHTKD1, DIXDC1, DKC1, DKK3, DLC1, DLK1, DLL1, DNAJA1, DNAJB1, DNAJC10, DNAJC27, DNER, DOCK6, DOCK7, DOCK9, DOK4, DOP1B, DPPA4, DPYSL4, DSP, DSTN, DTL, DTWD2, DTX3L, DUSP1, DUSP15, DUSP18, DUSP6, DYNC1LI1, DYNC1LI2, DYNC2I2, DYNLL2, EAF1, ECE1, ECEL1, ECH1, ECSIT, EDA, EDEM3, EEF1D, EEF2, EEIG2, EFCAB13, EFHC1, EFHD2, EFNB3, EFS, EHBP1L1, EHD2, EHD3, EHD4, EIF1, EIF2S1, EIF3J, EIF4A3, EIF4E, EIF4G2, ELAVL4, ELOVL4, EMB, EMILIN1, EMILIN3, EML2, EML3, EMX2, ENC1, ENGASE, ENPP1, ENY2, EP300, EPB41L3, EPB41L4A, EPC2, EPHB2, EPS8, EPS8L1, EPS8L2, ERG, ERRFI1, ESF1, ESPN, ESYT1, ESYT2, ETF1, ETV1, ETV4, ETV5, EVI5, EVL, EXO1, EXOC5, EXOC6, EXOC6B, F11R, F2R, FADS3, FAHD2B, FAM107A, FAM111A, FAM13B, FAM168B, FAM171A1, FAM184A, FANCL, FAR2, FARP1, FARSB, FAS, FASN, FASTK, FASTKD1, FAT1, FAT4, FBLN1, FBLN2, FBN1, FBXL16, FBXL3, FBXO17, FBXO44, FCHO1, FDXR, FEZ1, FEZF2, FGD4, FGF2, FGFR2, FHL1, FHOD3, FKBP4, FLNB, FLOT1, FLRT2, FOSL1, FOXO1, FRAS1, FSAF1, FSCN1, FZD2, FZD4, FZD8, G3BP1, G3BP2, GAA, GAB2, GADD45B, GADD45G, GALK1, GALNT10, GALNT17, GALNT6, GAS1, GBE1, GBGT1, GCA, GCDH, GCNT1, GDF15, GDPD5, GEM, GEMIN8, GFPT2, GINS3, GINS4, GJA1, GLCE, GLDC, GLI3, GLUL, GM2A, GMIP, GNAZ, GNL1, GNL3, GOLT1B, GPATCH4, GPC1, GPC2, GPC6, GPCPD1, GPR37, GPRIN1, GPRIN3, GPX1, GPX8, GRAMD1A, GRIN2D, GRIP1, GRM2, GRTP1, GSTM5, GTF2B, GTF2IRD2, GTF3C4, GUCA1A, GUCY1A1, GULP1, GXYLT2, H2AC25, H2AZ1, HACL2, HAGH, HAS2, HAT1, HCFC1R1, HDAC4, HEBP1, HECA, HECTD1, HELLS, HEMK1, HES6, HEYL, HGSNAT, HIF1A, HIF3A, HIPK2, HIVEP1, HK1, HLA-E, HMG20B, HMGCL, HMGN3, HNRNPAB, HNRNPR, HNRNPU, HPN, HPS3, HPS5, HRC, HRH2, HRK, HS3ST5, HS6ST1, HS6ST2, HSD17B14, HSD17B7, HSDL2, HSH2D, HSPA13, HSPA2, HSPA5, HSPA8, HSPA9, HSPB1, HSPB8, HSPE1, HSPH1, HTR7, HUNK, HUWE1, ICMT, ID4, IDE, IER2, IER5L, IFFO2, IFI30, IFIH1, IFITM1, IFITM3, IFRD1, IFT122, IGDCC3, IGDCC4, IGF2, IGF2BP1, IGFBP2, IGSF1, IGSF3, IL1RAP, IL27RA, IMPA2, IMPDH1, IMPDH2, INA, INF2, INPP4A, INPP5D, INPP5F, INSIG1, INSR, INTS7, IQSEC2, IRF2, IRS1, ISCA1, ISG15, ITGA3, ITGB8, ITIH5, ITPKB, ITPR1, ITPR2, IVNS1ABP, JAG2, JAK3, JCAD, JDP2, JPH1, JPH4, JUND, KANK1, KANK4, KAT2B, KAZN, KBTBD11, KBTBD8, KCNC3, KCND2, KCNJ3, KCNMA1, KCNN1, KCNQ4, KCNS3, KCTD1, KDELR1, KHDRBS3, KIAA0040, KIAA0930, KIF13A, KIF13B, KIF18A, KIF1C, KIF21A, KIF21B, KIF23, KIF5C, KIRREL2, KIT, KLC4, KLF10, KLF12, KLF13, KLF15, KLHL13, KLHL14, KLHL2, KLHL21, KLHL24, KLHL3, KLHL4, KLK5, KNDC1, KNOP1, KPNA1, KPNA4, KPNB1, KREMEN1, KRT19, L1CAM, L1TD1, LAMA1, LAMA5, LAMC2, LANCL2, LARP1, LARP4, LAYN, LBH, LCMT2, LDB2, LDLRAD3, LDLRAP1, LEF1, LENG8, LETM1, LGALS3, LGALS3BP, LGI4, LHFPL6, LHX2, LIF, LIMA1, LIMCH1, LIMK2, LIN28B, LIN52, LINGO3, LIX1, LMBR1L, LMCD1, LMNB1, LMNB2, LMOD1, LMTK3, LOXL3, LPAR2, LPCAT4, LPIN1, LPL, LPP, LRATD2, LRIG3, LRP10, LRP5, LRRC3B, LRRC4, LRRC58, LRRC8C, LRRC8D, LRRC8E, LRRN3, LSG1, LTBP1, LTBR, LTV1, LYAR, LYPD6, LYPD6B, M1AP, MACROH2A2, MAFG, MAGED1, MAGEL2, MAGI2, MAGOHB, MAN1A1, MAN1C1, MAN2B1, MANEAL, MAP1B, MAP2, MAP2K4, MAP2K5, MAP2K6, MAP3K12, MAP4K5, MAPK1, MAPK12, MAPK4, MARS2, MASP1, MAST1, MAT2B, MATN2, MATR3, MBIP, MBNL2, MBTPS2, MCF2L, MCL1, MCM10, MCM5, MCM7, MCMBP, MECOM, MED13, MEF2C, MEGF10, MEIOB, MEIS1, MEIS3, MERTK, MEST, METRN, MEX3D, MFAP3L, MFAP4, MGA, MGAT3, MGAT4C, MIB2, MICAL1, MICB, MID1, MID1IP1, MIOS, MLPH, MMAB, MME, MMP11, MMP14, MMP15, MMP16, MMP17, MMS22L, MOCOS, MORC2, MOV10, MPZL2, MRC2, MRPL15, MRTO4, MSN, MT-ND3, MT2A, MTHFD2, MTHFR, MTSS1, MVD, MVK, MXD4, MXRA5, MXRA8, MYADM, MYCN, MYH9, MYL12A, MYO10, MYOCD, NAA25, NAA50, NANOGP8, NAPRT, NAT14, NAT9, NAV2, NBEA, NCOA5, NDFIP1, NDRG3, NECAB1, NEDD9, NEFM, NEK6, NETO2, NEURL1B, NEXN, NFIB, NGFR, NHLH2, NIBAN2, NIN, NINJ1, NIP7, NIPA1, NIPAL1, NKAIN1, NLGN2, NLGN4X, NNAT, NOP56, NOS1, NOTCH1, NOXA1, NPAS4, NPFFR2, NPY1R, NR2F1, NR2F2, NR3C1, NRAS, NRBP2, NRIP1, NRP2, NRXN1, NRXN2, NT5C3B, NT5E, NTM, NUAK1, NUCKS1, NUDT15, NUP153, NUP210, NUP98, NXPH3, NYNRIN, OAZ1, OBI1, OCEL1, ODAD1, ODC1, OFD1, OLIG3, OOEP, OPTN, OR52A1, ORAI1, ORC2, ORC6, OSBPL10, OSBPL3, OSBPL5, OSCAR, OSGEPL1, OSMR, OTOF, OTOGL, OTUB2, P4HA2, PABIR2, PAG1, PAK1IP1, PALLD, PALM2AKAP2, PALM3, PARP12, PARP14, PARP4, PARP9, PATZ1, PAWR, PAX6, PBX1, PBXIP1, PCBP2, PCDH17, PCDH18, PCDH19, PCDHB15, PCDHB5, PCDHB9, PCDHGB4, PCDHGB6, PCDHGC3, PCDHGC4, PCGF6, PCMTD1, PCNA, PCSK9, PCYT2, PDE3A, PDE4A, PDE4B, PDE4C, PDGFA, PDGFB, PDGFRA, PDIA4, PDK2, PDLIM2, PDPR, PDS5A, PDXP, PDZD2, PDZD4, PDZRN3, PER3, PERP, PEX6, PFKFB3, PGF, PHACTR2, PHC1, PHF7, PHLDA3, PHLDB3, PHYHIP, PI15, PID1, PIF1, PIGA, PIGT, PIGW, PIK3CB, PIK3CD, PIK3IP1, PIK3R1, PIM2, PITRM1, PKIB, PKP2, PKP4, PLA2G12A, PLA2G3, PLA2G7, PLA2R1, PLAUR, PLCB1, PLCB4, PLCH1, PLCL2, PLD3, PLEKHA1, PLEKHF1, PLEKHG4B, PLIN2, PLIN3, PLK2, PLOD1, PLP2, PLTP, PLXDC1, PLXND1, PMEL, PML, PMM2, PNO1, PNPLA3, POLD4, POLI, POLQ, POLR1G, POLR2J3, POLR3B, POLR3H, POMP, PON2, PORCN, POU3F1, POU3F2, POU6F2, PPCS, PPDPF, PPFIA4, PPIG, PPIL4, PPL, PPM1E, PPM1L, PPP1R14A, PPP1R16B, PPP1R1B, PPP1R9A, PPP2CA, PPP4R1, PRDM4, PREX2, PRICKLE1, PRKACA, PRKCA, PRKCD, PRKCQ, PRKD1, PRKG1, PRKN, PRKRIP1, PRMT2IP, PRMT6, PROCR, PROS1, PRPF19, PRSS8, PSAT1, PSMC2, PSMD1, PSMD6, PSMG1, PTGES, PTN, PTP4A1, PTP4A3, PTPN1, PTPN14, PTPN6, PTPRG, PTPRM, PUS7, PWWP2B, PXDN, PXN, PYGL, QSER1, R3HDM2, RAB11FIP4, RAB13, RAB18, RAB21, RAB24, RAB31, RAB39B, RAB3D, RAB3IL1, RAB3IP, RABAC1, RABEP1, RABL3, RAD51, RAD52, RALGAPA2, RAPGEF1, RAPGEF3, RARG, RARS1, RASD1, RASD2, RASGEF1A, RASGEF1B, RASIP1, RASL12, RASSF2, RASSF3, RASSF4, RAX, RBBP8, RBL1, RBM3, RBMS2, RBMX, RCAN3, RCN2, RCN3, RDM1, RECQL, REEP2, RETSAT, RFC3, RFTN2, RFWD3, RGL2, RGMA, RGS14, RGS5, RHBDF2, RHBDL3, RHOU, RIF1, RILP, RIMOC1, RINL, RIPOR2, RNASEH1, RND1, RND3, RNF138, RNF2, ROCK2, ROR2, RORA, RPA2, RPL13, RPL13A, RPL28, RPS6KL1, RRAGC, RRAS2, RRBP1, RRP1B, RRP36, RSPO3, RTN4RL2, RUMY3, RWDD2B, S100A10, S100A11, S100A6, S1PR3, S1PR5, SALL2, SALL3, SAMD15, SAMD5, SARDH, SBDS, SBF2, SCARF1, SCG3, SCN2B, SCO1, SCRN2, SDAD1, SDC3, SDC4, SEC14L1, SEC24A, SEL1L, SEMA3A, SEMA3D, SEMA3F, SEMA4D, SEMA4F, SEMA4G, SEMA6C, SEMA6D, SERAC1, SERP1, SERPINE2, SERTAD3, SET, SETDB1, SEZ6L2, SF3A2, SFN, SFXN2, SFXN3, SGSM3, SH2B1, SH2D2A, SH2D3A, SH2D3C, SH3BP1, SH3BP2, SH3D19, SHB, SHC3, SHFL, SHISA4, SHKBP1, SHMT1, SHROOM3, SIGIRR, SINHCAF, SIRT1, SIX6, SKA2, SLBP, SLC12A2, SLC13A4, SLC16A2, SLC16A5, SLC17A5, SLC20A1, SLC22A17, SLC24A3, SLC25A32, SLC2A1, SLC33A2, SLC35F2, SLC37A4, SLC38A1, SLC39A14, SLC41A3, SLC5A6, SLC6A9, SLC7A1, SLC7A11, SLC7A2, SLC7A5, SLC8A1, SLC9A5, SLC9A8, SLCO4A1, SLFN12, SLIT1, SMAD3, SMARCAD1, SMC1A, SMC2, SMCHD1, SMIM24, SMOC2, SMTNL2, SMURF1, SNAI1, SNCAIP, SNN, SNRPB2, SNTA1, SNTB1, SNX14, SNX25, SOAT1, SOBP, SORCS1, SORD, SOX1, SOX12, SPART, SPATA13, SPATA18, SPATS2L, SPECC1, SPEG, SPIN4, SPINDOC, SPOCK1, SPP1, SPRY2, SPSB1, SPTAN1, SRGAP2, SRGAP3, SRSF1, SRSF10, SRSF5, SRSF7, SS18, ST3GAL1, ST6GAL2, ST6GALNAC6, STAC, STAMBPL1, STARD10, STARD4, STARD5, STARD7, STARD8, STC2, STEAP3, STIM1, STK32B, STON1, STX10, STX1A, STX7, SULT1A1, SUMO1, SUMO3, SUPT16H, SUPT3H, SUSD3, SUSD5, SYCP2L, SYN3, SYNCRIP, SYNGR1, SYT11, SYT7, TAB1, TAC1, TAF13, TAFA5, TAMALIN, TAPBP, TARS1, TAS2R43, TBC1D15, TBC1D22B, TBC1D4, TBC1D8B, TBL1X, TCEA1, TCEAL5, TCEAL7, TCIRG1, TDG, TEAD4, TECR, TENT5B, TERT, TESK2, TEX15, TFAM, TFPI, TFRC, TGFBI, THNSL2, THRB, TIMCC, TIMM17B, TLCD2, TLCD4, TLN1, TMBIM1, TMBIM4, TMC6, TMCC3, TMED7, TMEM106C, TMEM129, TMEM132C, TMEM150C, TMEM181, TMEM184C, TMEM187, TMEM220, TMEM237, TMEM38B, TMEM43, TMEM63B, TMEM64, TMEM92, TMPO, TMTC1, TMUB1, TMUB2, TMX1, TMX4, TNC, TNFRSF10D, TNFRSF1B, TNFRSF21, TNMD, TNNT2, TNRC6B, TNS1, TOB1, TOE1, TOP1MT, TOX3, TP53, TP53BP2, TP53I11, TPM1, TPM4, TRA2B, TRAPPC10, TRAPPC6A, TRIL, TRIM2, TRIM22, TRIM33, TRIM38, TRIM47, TRIM65, TRIM69, TRIM9, TRIOBP, TRIP10, TRMT6, TRNP1, TRNT1, TRPC4, TRPM7, TRPS1, TRPV4, TRUB1, TSHZ3, TSN, TSPAN11, TSPAN14, TSPAN18, TSPAN4, TSPAN6, TSPAN7, TSPO, TSPYL2, TSTD1, TTC31, TTC7B, TTC9, TTLL10, TTLL12, TTPAL, TTYH3, TUB, TUBB2B, TWF2, TWSG1, TYSND1, U2AF1, UAP1L1, UBE2A, UBE2D1, UBE2E1, UBE2J1, UBE2S, UBLCP1, UBR7, UNC119, UNC13B, UNC93B1, UPF3B, URB1, USP1, USP14, USP18, USP28, UTP15, UTP20, UTP6, UTRN, VAMP2, VASH1, VCAN, VGF, VGLL3, VLDLR, VMA12, VPS16, VPS36, VRK1, VSIG10L, VSNL1, VWCE, WDPCP, WDR13, WDR6, WDR72, WDR82, WFDC2, WFIKKN1, WNK2, WSCD1, WWC1, WWC2, WWC3, XAB2, XDH, XKR4, XPO4, XRRA1, YAP1, YIF1B, YPEL2, YPEL3, YWHAG, ZC3H12C, ZC3H15, ZC3H6, ZC3H7B, ZCCHC24, ZEB2, ZFAND5, ZFHX2, ZFHX4, ZFP30, ZFP57, ZFP90, ZFTRAF1, ZFYVE19, ZMPSTE24, ZMYND19, ZNF124, ZNF200, ZNF208, ZNF215, ZNF22, ZNF257, ZNF26, ZNF268, ZNF326, ZNF334, ZNF439, ZNF471, ZNF473, ZNF488, ZNF532, ZNF578, ZNF581, ZNF600, ZNF614, ZNF619, ZNF69, ZNF692, ZNF708, ZNF728, ZNF75D, ZNF883, ZNF93, ZNG1A, ZSCAN12, ZSCAN30, ZZEF1
Column: DataSheet2.XLSX-51-ALG10B
Caption: Click here for additional data file

Genes (167): ABR, AK3, ANP32E, ARF4, ARL4A, ARL4C, BAIAP2, BAMBI, BCL11B, BIRC5, BOC, CCN1, CCND1, CCND2, CDCA7L, CDK1, CHCHD2, CIRBP, CITED2, CLIP1, CMIP, CNTN1, CNTNAP2, COMMD7, CRABP2, CRIP2, DHFR, DLGAP4, DLK1, DLX5, DMGDH, DNAJC12, DPP6, DPYSL5, DSCAM, DTYMK, DYNC1I1, DYNC1I2, ECM1, ENC1, EPHA4, ETFB, FGD4, FGF12, FGF14, FGFBP3, FKBP10, FRZB, FZD2, GABBR2, GABRB1, GALNT13, GAP43, GDI1, GLI3, GMNN, GNG3, GNPDA1, GPR85, GREB1L, GRIA2, GSTA4, H2AJ, HAS2, HLA-C, HMGA1, HOXA2, HOXB2, HS6ST2, HSPA2, IGDCC3, IL7R, INSIG1, IRX2, ISLR2, JUN, KCNMA1, KHDRBS3, KLF6, LGR5, LINGO1, LRP1, LRRC4B, LRRN3, LRRTM1, MAB21L1, MAP2, MDGA2, MID1IP1, MMP28, MYBL2, NAPG, NCDN, NDRG4, NEDD4L, NEFM, NFASC, NKX2-2, NOL4, NOVA1, NTM, OAS3, OLFM1, ORC6, PAX6, PCDH15, PDZD4, PGAP1, PIK3R1, PLD1, PNPLA4, POU3F2, PPFIA3, PPP2R2B, PSD3, PTPRO, QPRT, REPIN1, RGMA, RHOB, RIPOR2, RNPS1, ROBO2, RPL3, RPL39L, S100A10, SAT1, SCAMP1, SCG2, SDC2, SERPINE2, SERPINI1, SGK1, SHTN1, SIRT2, SIX3, SNAP91, SNRPD3, SNX10, SOX3, SQLE, SRRM4, STING1, SYNDIG1, TAFA5, TCEAL2, TCEAL3, TCEAL7, TCF3, TCF7L2, TIMM17B, TMEFF2, TMSB15A, TNIK, TPD52L1, TTLL7, TYW3, UNC5A, VIM, WIPF3, WSCD1, XKR4, YWHAE, ZBED11, ZCCHC12, ZFR, ZNF718
Column: DataSheet2.XLSX-52-FAM64A
Caption: Click here for additional data file

Genes (773): AASS, ABAT, ABCA8, ACAA2, ACBD7, ACLY, ACSBG1, ACTA2, ACTC1, ACTL8, ADA2, ADAMTS1, ADAMTS12, ADAMTS5, ADARB2, ADORA2A, ADPRHL1, AEN, AFAP1L2, AFF2, AGMO, AGT, AGTRAP, AJUBA, ALCAM, ALDH5A1, ALDOC, ALPK2, AMIGO2, ANGPT1, ANGPTL2, ANKRD12, ANO3, ANTXR1, ANTXR2, ANXA2, APBA2, APLP1, APOBEC3C, ARC, ARHGAP24, ARHGAP8, ARHGEF10L, ASF1B, ATF5, ATOH8, ATP10B, ATP1A2, ATP1A3, ATP6V0A1, ATP8A2, ATP9A, B3GAT1, BAIAP2L1, BAIAP3, BARHL2, BHLHE40, BLCAP, BOC, BRS3, BTG2, C1QL4, C1orf21, CA14, CABP1, CACNA1B, CACNA1I, CACNA2D4, CACNB1, CADM4, CALB1, CALCRL, CALHM5, CAMK2B, CAMTA1, CASP7, CAV1, CAV2, CBLN2, CCDC163, CCDC28B, CCDC69, CCDC8, CCNA1, CCND3, CCNE2, CD109, CD164, CD248, CD44, CD70, CDC14A, CDCA2, CDCA5, CDH6, CDH8, CDKN1A, CDKN2D, CDT1, CEBPA, CENPM, CENPN, CERCAM, CFC1, CHCHD2, CHCHD6, CHODL, CHRNA5, CHST3, CHST6, CILP2, CKAP4, CLDN19, CLEC18C, CLEC3B, CMIP, CMTM7, CNKSR3, CNNM1, COL12A1, COL14A1, COL23A1, COL24A1, COL25A1, COL27A1, COL2A1, COL4A5, COL5A1, COL6A3, COL8A1, COLEC12, CORIN, CPNE9, CRABP2, CRB2, CTSZ, CUBN, CXCL12, CYBRD1, CYP1B1, CYP26A1, CYP27A1, CYTL1, DACT2, DCHS2, DDC, DGKI, DHRS3, DIAPH3, DIRAS3, DKK2, DLGAP1, DNMT3B, DOP1B, DPP10, DRAM1, DSC3, DTL, DTX3L, DUSP16, DUSP26, DUSP5, E2F8, ECE1, ECT2, EDA2R, EDN1, EDNRB, EFCC1, EFEMP1, EFHD2, EFNA3, EFR3B, EGFL7, EGR2, EIF4E1B, ELAPOR2, ELMOD1, EMB, EMILIN3, EMP2, EN1, ENPP1, ENPP2, ENPP5, ENTREP2, EPHA2, EPHA4, EPHB4, ERBB2, ETS1, EVC, F3, FABP7, FAIM2, FAM135B, FAM167A, FAM219A, FAM86B1, FANCA, FAS, FBLN1, FBLN2, FBN2, FBXL7, FBXO40, FCGRT, FCHO1, FDFT1, FEN1, FGF12, FGF14, FGF19, FIBIN, FJX1, FKBP1B, FKBP4, FLVCR2, FN1, FOSL1, FOXA2, FOXB1, FOXC1, FOXJ1, FOXM1, FREM1, FRMD5, FRZB, FSIP2, FST, FSTL1, FXYD7, FYCO1, FZD4, GABRB1, GAD1, GAS1, GAS2L3, GBX1, GBX2, GCK, GDAP1L1, GDF15, GHR, GINS4, GLCCI1, GNG5, GP1BB, GPNMB, GPR137C, GPR160, GPR39, GPR61, GPSM2, GPX1, GPX8, GREB1, GREB1L, GRIA4, GRIK5, GRIN2B, GRIN2D, GRN, GSE1, GSTM1, GSX1, GUCA1A, H1-2, H2AC13, H2AC18, H2AC7, H2AC8, H2AJ, H2AX, H2BC11, H2BC12, H2BC18, H2BC21, H3C10, HABP4, HAS1, HAS2, HECW1, HES5, HEY2, HGSNAT, HHIP, HLA-DMA, HMCN1, HMGA1, HMGB2, HMX2, HMX3, HNRNPDL, HOXA10, HOXA2, HOXA3, HOXB2, HOXB3, HOXB4, HOXB6, HOXB8, HS6ST3, HSPG2, HTRA1, HTRA2, IAPP, ICOSLG, ID3, IGDCC3, IGFBP4, IGSF10, IL4R, ILDR2, IMPA2, INPP5D, INPPL1, INSRR, INSYN2A, IP6K3, IQGAP2, IQSEC3, IRAK1, IRX2, IRX3, IRX5, IRX6, ITGA1, ITGA5, ITIH5, ITM2A, ITPR1, ITPRIPL2, JAK3, JPH2, KANK2, KCNC2, KCNIP1, KCNIP3, KCNJ16, KCTD12, KCTD7, KDR, KHDRBS3, KIAA0513, KIAA1958, KIF15, KIF18A, KIF26B, KIF3A, KIFC1, KITLG, KLF2, KLHL1, KLHL4, KLHL41, KNDC1, L1TD1, LAMA2, LAMA4, LAMB1, LAMC1, LBX1, LDLRAP1, LGALS1, LGI2, LGR4, LGR5, LHFPL6, LHX1, LHX6, LHX8, LIMA1, LITAF, LMTK1, LMX1B, LPAR6, LPIN3, LRP2, LRRC2, LRRC3, LRRC61, LUZP2, MAB21L2, MAN2B1, MAP3K10, MAPT, MCF2L, MCF2L2, MCM2, MCM7, MEGF10, MELK, MFAP2, MFNG, MGAT4A, MGP, MIMS2, MME, MMRN1, MORN4, MOXD1, MPC1, MPPED1, MPPED2, MT1E, MT1F, MT1G, MT1X, MT2A, MT3, MTFR2, MTHFD2, MTMR10, MTTP, MUSK, MYADM, MYCBP, MYCN, MYOF, MYOM1, NACC2, NALCN, NAV2, NBL1, NCAM1, NCAPD3, NCAPG2, NCKAP5, NDE1, NDNF, NDUFA1, NECAP1, NEFL, NEGR1, NEK2, NFATC4, NGFR, NIBAN1, NID1, NIPAL2, NKAIN1, NKAIN2, NKD1, NKX2-1, NKX6-1, NKX6-2, NMU, NOL6, NOVA1, NPC1, NPIPA5, NPTX1, NPY2R, NQO1, NRGN, NRXN1, NSG1, NTNG1, NTRK1, NTSR1, NXPH1, NXPH2, NYAP1, OAF, OGN, OLFM2, OLFML2A, OLFML2B, OLFML3, ONECUT1, OPCML, OPRL1, ORC6, OTX2, P2RX3, P4HA2, PAK4, PAMR1, PAPLN, PAPPA, PARP14, PARP8, PARP9, PASK, PAX2, PAX3, PAX5, PAX7, PCDH18, PCDH9, PCDHA1, PCDHA2, PCDHA3, PCDHA6, PCDHA9, PCDHB8, PCP4L1, PCSK2, PDE2A, PDE4D, PDGFD, PDGFRA, PEG3, PER1, PGF, PGM5, PHF21B, PHLDA3, PHLDB2, PHYHIP, PI15, PIEZO2, PIP4P1, PITHD1, PITPNM3, PKIA, PKIB, PLA2G3, PLA2G4A, PLAGL1, PLAT, PLCB1, PLCD4, PLD6, PLIN2, PLK1, PLP1, PNO1, POLE, PON2, POSTN, POU2F2, POU3F1, POU3F3, POU4F2, PPM1J, PPP1R13L, PPP1R14A, PPP1R14C, PPP2R2C, PRDM1, PREX2, PRODH, PROX1, PRR16, PTCH1, PTCHD4, PTGER3, PTGER4, PTP4A1, PTPN5, PTPRF, PTTG1, PYCR1, PYDC1, QPRT, RAB33A, RACGAP1, RAD51AP1, RAD54L, RASGRF1, RASGRF2, RASSF7, RBCK1, RBM24, RCC2, RCN3, RCOR2, RELL2, RERG, RETREG1, RFX4, RGS1, RGS5, RHBDL3, RIMKLA, RMI2, RND2, RNF113A, RNF144B, ROBO3, ROR2, RPH3A, RPL13A, RPL28, RPL38, RPL39, RPS6, RPS9, RPSA, RREB1, RRM2, RRM2B, RTN1, RTN2, RUMY1, RUMY2, RUMY3, S1PR1, S1PR3, SALL3, SALL4, SAMD14, SAMD5, SAMSN1, SAPCD2, SCD5, SCN1A, SCN2A, SCN3A, SCN4A, SCN4B, SCN9A, SCRT2, SELENBP1, SEMA3C, SEMA3G, SEMA7A, SERPINB9, SERPINH1, SERTAD3, SERTM1, SESN1, SETD9, SGPP2, SGSM1, SH2D5, SH3BP1, SH3D19, SHANK1, SHH, SIX1, SIX2, SIX5, SKA2, SKIDA1, SLC15A2, SLC17A6, SLC17A7, SLC22A15, SLC22A3, SLC24A1, SLC24A2, SLC2A10, SLC2A14, SLC2A4RG, SLC45A3, SLC5A7, SLC6A5, SLC7A11, SLC7A2, SLC8A2, SLFN11, SLFN12, SLN, SMOC2, SNAI1, SNAP23, SNCA, SNX10, SOCS2, SOHLH2, SOX21, SOX3, SP5, SPIDR, SPINK5, SPMIP5, SPNS2, SPON1, SQLE, SRGAP3, ST18, STARD13, STEAP3, STK17B, STK3, STK32B, STOX2, SULF1, SULF2, SVIL, SYN3, SYNJ2, SYNPO2, SYT7, TACR1, TARBP1, TBX15, TCEAL5, TEAD2, TEAD4, TEF, TESK2, TFAP2B, TFB2M, TFF3, TFPI, TFPI2, TGFBI, TGFBR3, THBS1, THBS3, THY1, TICRR, TIGAR, TLN1, TMEFF2, TMEM100, TMEM109, TMEM63A, TMEM74, TMOD2, TMSB15B, TNFRSF10D, TNNI3, TOMM7, TOP2A, TP53, TP53INP1, TPH2, TRABD2B, TRH, TRIM22, TRIM24, TRIM5, TRIM71, TRIM9, TRIP6, TRPC5, TRPC6, TRPV4, TSHZ3, TSPAN2, TSTD1, TTC6, TTC9C, TTYH2, TUB, TUBB8, TWIST1, TYW3, ULBP2, UNCX, USP49, UTY, VGLL3, VSX2, WARS1, WIF1, WIPI1, WNT10B, WWC1, WWTR1, XKR4, XKR7, YAP1, YARS1, YBX3, ZCCHC24, ZIC1, ZIC3, ZMAT3, ZNF114, ZNF229, ZNF25, ZNF300, ZNF558, ZNF560, ZNF578, ZNF717, ZPLD1
Column: DataSheet2.XLSX-53-ALG10B
Caption: Click here for additional data file

Paper: PMC8554124 (part 11 of 20)
